Paper: PMC11536464
Gene lists read by software from the paper's tables and supplementary files (Rummagene). Names were converted to human gene symbols, whatever the organism studied; row order is not kept.

Column: pr4c00536.nxml-Table_2-protein_human
Genes (12): ABCB6, CPSF7, ELOC, EPS8, KIF3B, MAP2, PPM1H, RAB5B, RBM4B, SCYL1, UBR4, XIAP

Column: pr4c00536.nxml-Table_2-genes
Genes (22): ABCB6, ANKRD13A, ARHGAP35, CCDC186, CPSF7, ELOC, EPS8, FAM114A1, FKBP15, KIF3B, MAN1A1, METAP2, NDUFA10, PPM1H, PSMD10, RAB5B, RBM4B, SCYL1, TTN, UBR4, USP5, XIAP

Column: pr4c00536.nxml-Table_3-protein_human
Genes (118): ABCE1, ABCF3, ABR, ACAP2, ACSL1, ACSS2, ACTN1, AIMP2, AKAP8, ANXA9, AP1B1, AP3M1, ARL2, ARRB2, BUB3, CARD6, CASP7, CBX1, CDK5, CERT1, CFDP1, CNOT3, COG2, CSDE1, CSE1L, CTBP1, CUL2, CUL4B, CUX1, DAG1, DCAF1, DDX17, DDX3X, DERA, DHX36, DIS3, DLG1, DPP3, DTX3L, ECPAS, EEF1G, EIF3H, EPHA2, EXD2, EXOC5, FAF2, FBLN1, FBLN5, FBXO22, FCHO2, FLNB, G6PD, GAK, GPD1L, HK2, INF2, IPO5, IREB2, ISYNA1, IVNS1ABP, KDM3B, KHSRP, KIF5B, KLC1, LAMP2, MANBA, MAP1S, MRI1, MTA2, MTURN, MYO1D, NUP37, NXN, PACS1, PARP4, PCDH1, PIGK, POLR2C, PROM1, PSMD1, PSMD8, PTK6, PUDP, PUS1, RAB1B, RAB6A, RAP2B, RBM47, RELCH, SAMD9, SEPTIN11, SEPTIN8, SETD7, SF3A3, SLK, SND1, SRP68, SRPRA, SRSF6, SRXN1, STAM, STK3, STRBP, SULT2B1, SYNC, TBCE, TCEA1, THOC1, TRAP1, UBE2N, UEVLD, UPF1, USO1, VAV1, VPS25, VPS39, VPS50, ZFR

Column: pr4c00536.nxml-Table_3-genes
Genes (227): ABCC1, ABCE1, ABCF3, ABR, ACAP2, ACP3, ACSL1, ACSS2, ACTN1, AHCYL1, AHCYL2, AIMP2, AKAP8, ANKS1A, ANPEP, ANXA9, AP1B1, AP3M1, ARHGEF7, ARL2, ARMH3, ARRB2, ATP12A, BAX, BUB3, C6orf132, CAMK2D, CAPN5, CARD6, CARS1, CASP7, CBX1, CCDC91, CDK5, CERT1, CFAP251, CFDP1, CHUK, CMAS, CNOT3, COG2, COG3, COG7, COPS4, CRYBG1, CSDE1, CSE1L, CSNK2A1, CTBP1, CTPS1, CTPS2, CUL2, CUL4B, CUX1, DAG1, DCAF1, DCAF11, DCTN1, DCTN4, DDX17, DDX39A, DDX3X, DENND10, DERA, DHX36, DIS3, DLG1, DNAAF10, DNAJC10, DOP1B, DPP3, DTX3L, ECPAS, EEF1G, EFTUD2, EIF2A, EIF2B1, EIF2S3, EIF3H, EIF5B, EML3, EPHA2, EPS8L2, EXD2, EXOC5, EZR, FAF2, FAH, FBLN1, FBXL18, FBXO22, FCHO2, FKBP1A, FLNB, G6PD, GAK, GMPS, GOLGA3, GPD1L, GRIPAP1, GSPT1, GTPBP1, HK2, HNRNPH1, HS1BP3, HSPA14, IARS1, IFI16, IMPDH1, INF2, IPO5, IREB2, ISYNA1, IVNS1ABP, KDM3B, KHSRP, KIAA1217, KIF13B, KIF5B, KLC1, KPNB1, LAMP2, LPP, LRBA, MAN2A1, MANBA, MAP1S, MAPK3, MCTS1, MDP1, MRI1, MTA2, MTURN, MVB12A, MYO18A, MYO1D, NARS1, NFKB2, NLN, NPEPPS, NUP133, NUP37, NXN, OPLAH, OSBPL2, PACS1, PARP4, PCDH1, PIGK, PLS3, POLR2C, PPP1R21, PPP3CA, PROM1, PRPF6, PSMD1, PSMD8, PTK6, PTPN11, PTPN23, PTPN6, PUDP, PUS1, RAB1B, RAB6A, RANBP9, RANGAP1, RAP2B, RBM47, REL, RELCH, RIGI, RNASEL, RNMT, RPS2, RPS8, SAMD9, SARS1, SCARB2, SEC23A, SEC24D, SEPTIN11, SEPTIN8, SETD7, SF3A3, SH2D4A, SIRT2, SLC4A1AP, SLK, SND1, SNX1, SPAG9, SPTAN1, SPTBN2, SRP68, SRPRA, SRSF6, SRXN1, STAM, STK3, STRBP, STXBP2, SULT2B1, TBC1D1, TBC1D23, TBCE, TBK1, TCEA1, THOC1, TRAP1, UBE2N, UBE3C, UEVLD, UGGT1, UPF1, USO1, USP11, USP24, USP8, VAV1, VPS25, VPS26B, VPS26C, VPS39, VPS50, ZC3HAV1, ZFR

Column: pr4c00536.nxml-Table_4-protein_human
Genes (44): AGTRAP, BIRC6, CPSF6, CPT2, CSK, CTBP2, FXR1, G3BP2, GNL1, GPKOW, GTF2I, HADHA, HCFC1, HGS, KIFAP3, MARK2, MLEC, MROH1, NONO, PABPC1, PPM1A, PSPC1, PTK7, PUF60, RAB21, RAP1GDS1, RBBP9, ROCK2, SBF1, SELENOO, SF3B1, SF3B4, SNRPD1, SNX8, SRRT, SRSF7, SSH3, STAG1, TJP2, TMF1, TRIOBP, XPO7, XRCC6, XRN1

Column: pr4c00536.nxml-Table_4-genes
Genes (77): ACIN1, AGTRAP, ARMC10, BIRC6, CC2D1A, CCDC170, CNOT11, CPSF6, CPT2, CSK, CTBP2, DNAAF9, EPB41L1, ERLEC1, FARSA, FHIP2A, FXR1, G3BP2, GNL1, GPKOW, GTF2I, HADHA, HCFC1, HGS, LARP4B, LRRC40, MAPK8, MARK2, METTL13, MLEC, MPST, MROH1, MRPL38, NELFCD, NONO, OXCT1, PABPC1, PLEKHA2, PLEKHF2, POFUT1, POLR2H, PPL, PPM1A, PPP2R5D, PRKAR2B, PSMB7, PSPC1, PTK7, PUF60, RAB21, RAP1GDS1, RBBP9, ROCK2, RPL11, RPS3A, RPS6KA1, SBF1, SELENOO, SERPINB10, SF3B1, SF3B4, SMCHD1, SNRPD1, SNX8, SRRT, SRSF7, SSH3, STAG1, TJP2, TMF1, TOLLIP, TRIOBP, TSG101, XPO7, XRCC6, XRN1, YY1

Column: pr4c00536_si_003.xlsx-Hoja1-Unnamed_5
Genes (43): ADGRV1, AFG2A, APPL1, BYSL, CHD4, CHMP7, COG8, CORO1B, DENR, DHRS4, DPYSL3, FHAD1, FNTB, GALNT5, GNAS, MAP2K4, METAP1, NDUFS1, NPLOC4, NRBP1, NUDT5, OCLN, PAXX, PBLD, PCBD2, PDPK1, PPP6C, PSMC5, PTBP2, RILP, RP2, SDHA, SRP54, TACC2, TIMM50, TOMM40, TPR, TPRKB, TRNT1, UAP1L1, UBE3A, WIPF2, YARS1

Column: pr4c00536_si_004.xlsx-Hoja1-Unnamed_12
Genes (591): AAR2, ABI2, ABRACL, ACAA1, ACACA, ACADSB, ACBD3, ACBD5, ACO1, ACP6, ACTA2, ACTBL2, ACTN4, ACTR10, ACTR2, ADSS2, AFDN, AFMID, AGFG1, AGL, AGRN, AKAP9, ALDH1A1, ALDH3A2, ALDH9A1, ALDOA, ALDOC, ANK3, ANKRD22, ANXA7, AP2A1, AP2B1, AP3B1, AP3D1, APEX1, AQR, ARCN1, ARFGAP3, ARFGEF1, ARHGAP27, ARHGEF10L, ARHGEF37, ARMC1, ARPC4, ARSA, ASNS, ATG4C, ATP1A1, ATP6V0D1, ATP6V1A, ATP6V1B2, ATP6V1F, ATP6V1H, ATXN10, B4GALT1, BABAM2, BAG5, BCL2L13, BCORL1, BICD2, BLM, C2orf76, C5orf22, CAD, CAMK2G, CAND1, CAPN2, CAPRIN1, CAPZB, CARMIL1, CASP1, CASP3, CCDC33, CCS, CCT4, CCT8, CD47, CD82, CDC16, CDC42BPA, CDC42BPG, CDSN, CEP170B, CES2, CFAP161, CFAP54, CFAP96, CFB, CFD, CHCHD2, CKAP5, CKMT1A, CLASP1, CLNS1A, CLTC, CLUH, CNNM4, CNOT1, CNOT9, COASY, COG1, COG6, COMMD4, COMMD9, COPB1, COPG1, COPG2, COQ3, COQ9, COX20, CPD, CPNE3, CPSF1, CPSF2, CPT1A, CS, CSNK1A1, CTSL, CUL3, CUL4A, CWF19L1, CYB5R4, CYFIP1, CYFIP2, CYP20A1, CYP4F11, DBT, DCAKD, DDX1, DDX39B, DEF6, DHTKD1, DHX15, DHX16, DHX29, DHX32, DHX9, DICER1, DLGAP4, DLST, DNAAF2, DNAH2, DNAJA1, DNAJA4, DNAJC1, DNAJC13, DNAJC2, DNPEP, DPH5, DPYD, DPYSL2, DRAP1, DSG2, DST, DTX2, DYNC1H1, DYNC2I1, EEF1A1, EHHADH, EIF2AK2, EIF3C, EIF3E, EIF4A3, EIF4B, EIF4G1, EIF4G2, EIF5, EMC1, EML4, ENAH, EPB41L2, EPB42, EPN1, EPS8L1, ERBB2, ERP44, ETF1, EVPL, EXOC1, EXOC3, EXOC4, EXOC6, EXOC6B, EXOC7, EXOC8, EXOG, EXOSC9, F8A1, FAF1, FAHD2A, FAM3D, FARS2, FARSB, FASN, FBP1, FBP2, FBXO6, FCSK, FEN1, FLG, FLG2, FLYWCH2, FPGT, FUBP3, GAA, GALK1, GANAB, GARS1, GBF1, GCDH, GCN1, GDE1, GDI2, GET4, GFPT1, GGA3, GK, GLUL, GMDS, GMIP, GNA13, GNAI1, GNAI2, GNAI3, GOLGA5, GOPC, GPCPD1, GPD1, GPRC5C, GRK2, GRWD1, GSDMA, GSDMD, GSN, GSTZ1, GUSB, HACL1, HAS1, HEATR3, HEATR5A, HEATR5B, HECTD3, HEXA, HGH1, HIP1R, HLA-DPA1, HMGB1, HMGCL, HNMT, HNRNPA0, HNRNPL, HNRNPU, HNRNPUL2, HSD17B10, HSD17B4, HSPD1, IAH1, IDE, IFIT1, IKBKG, IL33, INPP4B, IPO4, IPO8, IQGAP1, IRAK3, IRF3, IRGQ, ITCH, ITGAV, ITPKC, IVD, JMJD6, KARS1, KCNAB2, KCTD14, KGD4, KLC2, KLC4, KPNA3, KRT75, KYNU, LBR, LDHA, LIPA, LMAN1, LRCH4, LYN, LYPLAL1, MAGED2, MAGI3, MAP1A, MAP2K1, MAPKAPK3, MAPRE3, MARS1, MBD2, MCM4, MED15, MEMO1, MIA2, MINDY3, MIOS, MMS19, MRE11, MRPL13, MRPL43, MRPL47, MRPL54, MRTFB, MSRA, MTM1, MTOR, MUC16, MUC4, MVK, MVP, MYH9, MYLK, MYO1C, MYO1E, MYO5C, MYOF, NAA20, NAA25, NADK2, NAGLU, NAT10, NBEAL2, NCOR1, NDUFC2, NEB, NFKBIB, NHSL3, NIBAN1, NLRX1, NMRAL1, NOP58, NOSIP, NPEPL1, NR2C2AP, NRAS, NSF, NSUN2, NUBP1, NUCLEOLIN, NUDCD1, NUP160, OAS1, OAS2, ODF2, OGA, OPTN, OR6C1, OSBP, OSBPL8, OSGEP, PABPC4, PACSIN2, PAFAH1B1, PANK4, PAPSS1, PARP9, PBXIP1, PC, PCBP1, PCIF1, PDHA1, PDP1, PDS5B, PDXK, PFAS, PGD, PGGT1B, PGM2, PGM3, PHIP, PHKA2, PHKB, PHYHD1, PIP4P2, PITPNA, PKM, PLEKHA5, PLS1, PNP, POF1B, POLA1, POLD2, POLR2B, POLR2D, PPFIBP2, PPIP5K2, PPM1G, PPP2CB, PPP6R1, PPP6R2, PPP6R3, PPWD1, PRDX6, PREP, PRKAA2, PRKDC, PRKRA, PRMT1, PRMT5, PRPF19, PRRC2C, PRSS23, PSMC1, PSMC2, PSMC4, PSMD12, PSMD3, PSME4, PSMG3, PTBP3, PTER, PTPN1, PTPN12, PTPRF, PTPRJ, PTPRU, PUM2, PYGB, QARS1, QRICH1, RAB14, RAB35, RAB3GAP2, RAB3IP, RAB7A, RABGAP1, RABL6, RAC1, RAD50, RAI14, RALBP1, RAMAC, RARRES1, RCC2, RDX, RECQL, REEP5, RETN, RFC4, RHEB, RHOT2, RINT1, RNF213, RO60, RPA1, RPE, RPIA, RPL23, RPL3, RPL4, RPL5, RPLP0, RPN1, RPS15A, RPS27, RPS9, RRBP1, RTCB, RUFY1, S100A11, SAMD9L, SART3, SCP2, SCRIB, SCRN1, SEC23B, SEC24A, SEC24B, SEC24C, SEC31A, SEPTIN6, SEPTIN9, SERPINA10, SF3A1, SH3GLB1, SH3PXD2B, SHMT1, SIN3A, SKAP2, SKIC3, SLC67A1, SLFN5, SMARCC2, SMC3, SNAP29, SNAPIN, SNRNP40, SNRPA1, SNRPB2, SPTBN1, SQOR, SRA1, SRP72, STAM2, STAMBP, STAT1, STK24, STK26, STK38, STRN, STRN4, STT3B, STUB1, STXBP5, SUN2, SURF1, SYAP1, SYNE2, SYPL1, TBC1D15, TBC1D2, TBC1D22A, TBC1D8, TCERG1, TCN2, THADA, THTPA, TIAL1, TIGAR, TJP1, TJP3, TLN1, TMED10, TMEM11, TNFAIP8, TNPO1, TNPO2, TNPO3, TOM1, TOR1AIP1, TPM1, TPMT, TRAFD1, TRIM21, TRIM25, TRIP10, TRMT1L, TSC2, TSLIG3C, TTC39B, TTLL12, TWF2, TXNRD1, U2AF2, UAP1, UBA3, UBA6, UBE4B, UBL5, UBTF, UCK2, UFD1, UGP2, USP10, USP14, USP19, USP47, USP7, USP9X, UTRN, VAC14, VCP, VCPIP1, VILL, VIPAS39, VPS13C, VPS16, VPS33A, VPS35L, VWA5A, WASF2, WDR11, WDR44, XDH, XPNPEP3, XPO1, XRCC4, YKT6, ZER1, ZFYVE26, ZNF185, ZNF326, ZW10, ZZEF1
